Source: Rummagene, which extracts columns of genes from supplementary tables. Genes are given as human symbols even where the study used another organism, and not in the table's order.

Genes (8): C12orf57, C2, C3, C4A, C5, C6, C7, C9
Column: 1297-9716-44-100-S6.docx-0-Crow_2
Caption: Additional file 2, Additional file 3, Additional file 4, Additional file 5, Additional file **6**  Additional file 6Clinical disease signs and presence of virus in buccal and cloacal swabs collected from infected and contact crows. Infected crows were inoculated with 106.6 EID50 UDL-01/08 virus and after four hours the uninfected contact crows were mixed in the same cage with the virus inoculated crows. Swab samples were inoculated in EHE and virus in the harvested allantoic fluid was detected by HA assay. Y, denotes presence of clinical disease signs and presence of virus in buccal and cloacal swabs. -, denotes absence of clinical disease signs and virus in buccal and cloacal swabs  Click here for file

Paper: PMC4015117
